Gene lists read by software from the paper's tables and supplementary files (Rummagene). Names were converted to human gene symbols, whatever the organism studied; row order is not kept.

Genes (5): BMP2, BMP4, EDA, EDAR, NOTCH1
Column: aab-63-461.nxml--Gene_name

Paper: PMC7810227
